Source: Rummagene, which extracts columns of genes from supplementary tables. Genes are given as human symbols even where the study used another organism, and not in the table's order.

Genes (7): CYBB, EEF1A1, GAPDH, NOX1, NOX3, NOX4, NOX5
Column: tp2017175x1.docx-2-Genes
Caption: Click here for additional data file

Paper: PMC5611741
